Paper: PMC6756834
Source: Rummagene, which extracts columns of genes from supplementary tables. Genes are given as human symbols even where the study used another organism, and not in the table's order.

Column: ott-12-7715.nxml--Gene_name
Caption: 215 genes co-expressed with TL1A were obtained after Pearson’s correlation analysis. As illustrated in **Table 2**  Analysis of co-expression genes with TL1A (top 10)CASP10IYDMVPGPRC5ASLC45A4IFNGR1ARHGEF5PIK3CBLY75CASP8
Genes (10): ARHGEF5, CASP10, CASP8, GPRC5A, IFNGR1, IYD, LY75, MVP, PIK3CB, SLC45A4
